Paper: PMC10576697
Gene lists read by software from the paper's tables and supplementary files (Rummagene). Names were converted to human gene symbols, whatever the organism studied; row order is not kept.

Column: 415_2023_11900_MOESM1_ESM.docx-1-Gene
Caption: Supplementary file1 (DOCX 35 KB)
Genes (31): AFG3L2, ATAD3A, ATM, ATXN2, ATXN3, ATXN7, ATXN8, CACNA1A, FXN, GFAP, ITPR1, KCNA1, KCNC1, KCND3, MFN2, MT-ATP6, NPC1, PNPLA6, POLG, POLR3A, PRKCG, SACS, SBF1, SETX, SIL1, SPTBN2, STUB1, SYNE1, TBP, TMEM240, TSFM
